Paper: PMC3309477
Source: Rummagene, which extracts columns of genes from supplementary tables. Genes are given as human symbols even where the study used another organism, and not in the table's order.

Column: tp20119a.nxml--Anxiety
Caption: schizophrenia and bipolar disorder, as well as alcoholism previously identified by us through CFG (**Table 6**)  Gene Overlap Across Psychiatric Disorders: a CFG viewADORA2ACCKBRDRD1DRD2FOXP2GABBR1LPLNR4A2PDE10APTGDSRGS4TAC1
Genes (19): NR4A2, RORB, RGS4, DRD2, TAC1, GNAS, PDE10A, LPL, CCKBR, PENK, GABBR1, FOXP2, DRD1, ADORA2A, DBP, PTGDS, GSK3B, BTG2, MEF2C

Column: tp20119a.nxml--Bipolar252655
Genes (6): PENK, DBP, TAC1, RORB, GSK3B, MEF2C

Column: tp20119a.nxml--Schizophrenia29
Genes (12): ADORA2A, DRD1, PTGDS, CCKBR, FOXP2, LPL, GABBR1, DRD2, TAC1, RGS4, NR4A2, PDE10A
